Paper: PMC4928884 (part 2 of 5)
Gene lists read by software from the paper's tables and supplementary files (Rummagene). Names were converted to human gene symbols, whatever the organism studied; row order is not kept.

Column: pgen.1006122.s006.xlsx-Pathway_12-Gene
Genes (64): TERF2, RXRA, CTCF, POLR2J, MBD4, HMGB2, PER3, POLD1, MCM3, POU2F1, CLOCK, C1D, EZH2, AURKB, STAT1, RAB7A, FOSL2, EXO1, MAX, NFIX, ANKRD49, PIAS2, PLA2G6, YBX3, TFDP1, SP3, HMGB1, CENPC, DNMT1, E2F1, FOXH1, FEN1, MCM5, NFYB, STAT5B, CENPB, BRCA1, RAB2A, ATF1, RAB1A, POLG2, TOP2A, CCNC, BMI1, GCM2, SMARCE1, ID1, MCM2, MCM7, BMAL1, POLE2, NFYC, SMAD6, MYBL2, HNRNPDL, RBL1, MCM4, ANKFY1, ZBTB17, UHRF1, POU2F3, DHX9, CENPA, PIAS3

Column: pgen.1006122.s006.xlsx-Pathway_13-Gene
Genes (249): GTF2A2, ACTL6A, UBE2D1, FKBP4, CCNB1, CDKN2C, TUBA1A, SEC23IP, BET1, SDHB, YWHAZ, DNAJA1, SCCPDH, MED21, RAD1, PRRC2C, QSOX1, RAP1A, WEE1, LAMTOR5, KIF5B, GINS1, LOXL2, PSMD8, KDM1A, DDOST, NHP2, RAP1B, MRPL3, RAP1GDS1, AP2S1, OSMR, UBE2E3, MAPK9, EPRS1, METTL18, AHCY, PPT1, VRK2, IARS2, TAF5L, COPA, MAPRE1, TSC22D2, PCNA, SERBP1, CCT5, ANXA2, PRKCA, NAP1L1, RPS15A, SMAD4, RARS1, EIF3I, NUDT1, TOP2A, DESI2, CCT2, RAN, KIFAP3, MRPL28, NCBP2, ERGIC3, RALA, HDGF, NCK1, GDI2, RCOR1, KPNA2, MAPKAP1, NDUFS2, ZMYND11, TGFB1, KIF2A, SS18, STIP1, BUB1B, RAB32, DBI, PAK2, TK1, UBE2N, STAT3, SMAD2, LYPLA1, COPS5, SMAD5, PRPSAP2, IPO7, HSPA8, PSMB7, BUB3, CREBBP, PLD3, CAPN7, MCM6, MACROH2A1, FKBP1A, CDK7, RAB1A, SEC24D, RASA1, PCLAF, H2AZ2, HSPA4, PARP1, VAMP3, SELENOW, MSMO1, THAP11, P4HA1, LPGAT1, QKI, DENND5A, UBAP2L, PPP1R2, UROS, SRPK2, MAPKAPK2, TERF1, BICD2, PNO1, SLC25A3, KRT10, CNOT8, PSMD2, SRPK1, CHTOP, MAP2K1, CRABP2, S100A2, JTB, ARPC4, RNF2, CGRRF1, UBE2G1, CSNK1D, FNTA, DOCK1, SMC4, LUM, UBXN7, RHOBTB3, RAB4A, FSCN1, EMG1, SRSF3, ISG20L2, PKM, ELOC, H2AZ1, PAPOLA, UBE2D3, CALD1, MFN1, MACIR, ARL1, WSB2, FZD6, UBE2D2, SLC25A1, TUBA3D, MPZL1, LIN37, SAP30, SEC61G, RAC1, TNPO1, CCNF, TAF12, ACBD3, ILF2, THBS2, UTP25, UBE2S, NEK4, BPHL, SRD5A1, RFC2, DDX18, STK17A, ZWINT, PARVB, FBL, RO60, YWHAQ, KDM5B, LAMC1, MAD2L1, FADS1, MOB1A, CDC42BPA, DCK, ZNF318, HNRNPC, ATP5F1A, CCT3, TMEM97, ACAP2, RIT1, SSBP1, SNRPF, TFDP1, SQLE, G3BP1, PSMA2, S100A11, SKIC3, MPC2, CDK4, PPP4C, PABPC1, HSP90AB1, MSH6, GRB2, SMNDC1, BLMH, SMARCC1, HIPK1, DUSP7, XRCC5, TPX2, CCNG1, KRIT1, SRSF1, ITGAV, ZBTB14, PARK7, PIGC, PRKDC, SKP1, CDC27, TMED7, PSMB6, AZIN1, COA1, SCAMP3, PDCD6, PCMT1, UBA2, VDAC1, WTAP, CKS2, ATP2A2, RIF1, PTGES3, XPOT, NME1, RBBP4

Column: pgen.1006122.s006.xlsx-Pathway_14-Gene
Genes (77): GSTM2, IRS1, C5AR1, B2M, ID1, HSPB1, PLCD4, RPL21, CTSL, NFKBIA, ACHE, EDNRB, ATP5MC2, TK1, TIMP2, GHR, TGFB3, MYCN, RPS19, NME2, CLU, RPL13, CXCR4, P2RX1, RPL36AL, CXCL2, IGF2R, VCP, CD3G, RPS12, TAC1, MAK, RPS3A, TRG, CFL1, MIF, HSPD1, FOS, GPR6, TFRC, RPS11, RPL11, PCNA, GLRA1, GABRB1, SOD1, ATP5MC1, HTR6, COX4I1, LIMK1, GABRR1, CXCL5, SLC6A11, PMP22, NRAS, ESR2, ATP5PB, ALDOA, MGST1, PNLIP, PSMA1, INSR, STAT3, ID2, GMFB, COX5A, HSP90AB1, AKT1, GPX3, MOS, DCC, NEO1, ID3, GRM1, AKR1A1, PSMB6, TACR1

Column: pgen.1006122.s006.xlsx-Pathway_15-Gene
Genes (16): NKX6-1, SLC2A2, IAPP, ONECUT1, NEUROD1, MNX1, PKLR, HES1, PDX1, MAFA, NKX2-2, FOXA2, NR5A2, PAX6, BHLHA15, HNF4G

Column: pgen.1006122.s006.xlsx-Pathway_16-Gene
Genes (13): ARRB2, UBE2Z, ZNF318, RAB5C, MAN1A1, JUP, CCNG2, ELK3, MAPK1IP1L, ARF6, DERL2, ADGRG1, H2BC12L

Column: pgen.1006122.s006.xlsx-Pathway_17-Gene
Genes (1356): SF1, SAXO6, NFX1, RPA2, SORT1, PDCD10, ZNF273, IARS1, PABPC1, FARSA, RIMS1, ADNP2, NUP93, NCAPD2, XPOT, GSS, TCOF1, ATF4, RHOH, ERH, DNAJC7, UBE2D2, ECD, LMNB2, UQCRH, PPIG, CYP51A1, B3GALT5, PGAP2, BTF3, VDAC1, INHBA, RIBC2, TYMS, ARPC3, PFKFB3, HOXD10, CREBZF, INVS, PVR, VHL, IQCB1, NPHP1, DUSP11, FBL, CYP2C18, PIAS2, AATF, DLAT, U2AF2, CASP7, CARM1, ZNF195, YARS1, RRP7A, SLC16A6, COPS5, GRIK1, HNRNPC, RECQL, PDS5A, INTS9, PSMA1, SLC7A1, AURKC, ANP32A, METAP1, ATP11B, HNRNPA3, PABPN1, SCFD1, EIF3B, PTPRJ, EPM2A, SAC3D1, FUT4, CD19, ATXN2L, IGF1R, NUDT1, TACR3, POLR3G, PSME2, XRCC3, ME1, TP53, MAGOH, ZNF266, PCMT1, UBE2G1, NAP1L1, UBR5, MS4A1, CD37, SRP72, LTK, TRIP13, NCAPH, ATP13A3, STK17B, LIG1, DLGAP5, ILF3, RRN3, MRPS31, TIMM44, MFNG, GOSR1, ITGB3BP, CD38, TBCE, TOP2A, NSL1, TMEM106C, GPR37L1, ZZZ3, MXRA7, NUP155, GTF2B, FGF8, EIF2B5, SNRPB, CDC6, POP4, USP1, ZBTB24, TFRC, HAUS3, GTF2A1, TMPO, COX6C, MEA1, TARS1, PARN, TKT, SF3B1, RPL5, CEP68, RPL37, IRF8, SMARCB1, CHD4, SNW1, MAP3K4, NPM3, DDX46, DDX18, SLC10A2, MIF, PRKRA, SNRNP200, SLC16A5, TFDP2, ORC5, YAF2, WNT11, HNRNPU, TOP2B, POU2AF1, SQLE, TSNAX, WTAP, PDHB, WEE1, QTGAL, PAXIP1, PSMA2, PAX2, PIK3CD, CD1C, CBFB, MDM2, COL1A2, SMARCC1, CCNA2, RAD17, MSH2, OIP5, PPP6C, GLMN, GTSE1, STARD7, MYBL2, PRPSAP2, ARHGAP19, PPIH, HNRNPD, SPTB, PMPCB, SP2, POLD3, HNRNPK, RNASEH1, ST6GALNAC4, CDX2, KIF20B, PDE6A, LARP7, YME1L1, IRF2, HIRA, XRCC2, KIF2C, LIAS, MCM5, CDK7, RPS15A, KRT31, DNTTIP2, KCNN3, CDK13, C1D, PSME4, NUDT21, SMARCA4, PRPF31, PVALB, HPS1, RFC2, DCAF7, UBE2L3, HTRA2, HSPA4, TCP1, MPHOSPH10, GNA13, RPL23, RABGAP1L, LARS2, SNRPA, GRP, RAN, TBP, PIGB, RB1CC1, CTPS1, DPH2, ANKLE2, NUP62, ABRAXAS2, TOPBP1, RPL22, PSMB7, EFCAB11, OARD1, M6PR, DDX19A, STK24, NDUFS1, TCERG1, PSMC6, TBX6, EIF3I, TPX2, ATP1B3, LPXN, CCNE1, ADAM17, CLASRP, BPI, VDAC2, SMG7, EEF1A1, FDPS, SHH, NRAS, HMGN1, BFSP2, ZFR, NUP188, EEF1E1, NECTIN1, BAX, PSMD14, PTTG1, TRAP1, BCAS2, TAGLN3, CCT6A, FRG1, ACAT2, YWHAB, PTPN22, GPR18, MOB1A, SIM2, HAT1, DMAC2L, EPHA5, LIN7A, PAX5, AURKB, GRK6, CEBPZ, GIT2, CKS2, NOP56, POU6F1, DDI2, TBX5, MTF2, PA2G4, CD96, GTF2H3, CYB5B, XPO1, BFSP1, USP19, LDHA, CHUK, GRAMD4, UBE2M, RUVBL2, RMND5A, FOXA2, DOCK2, EIF3M, TROAP, ZNF804A, SNX15, EXO1, FXN, NEMP1, SUCLG2, SSBP1, TEC, DESI2, NDUFS6, PPP2R5C, MRPL12, NUTF2, GCFC2, FBLN1, PARP3, HDDC2, CCT5, DNAJC24, SAP30, CRCP, LDHB, CDKN3, CHAF1B, E2F1, DIDO1, ISG20L2, NPIPB15, KIF23, COL19A1, DOLPP1, NDUFB3, RGS13, GTPBP1, TOR1A, DNAJC9, ARPC4, PIGC, TXNL1, CDKN2C, CFAP20, PABPC4, FOXD1, EP400, OXA1L, H2AX, TMEM243, SPIB, ODC1, CCT2, GTF2E1, SET, PRDX1, SFI1, MLLT10, NASP, ABI1, SDHB, PES1, PTDSS1, RPL7, TCEA1, SMC5, TAF4, CCNC, CNOT3, RNASEH2A, UTP18, UCHL3, AIM2, SFPQ, DBF4, CLINT1, ATXN3, USP13, RPA3, NUP50, RARS1, MFN1, MBD4, HMGN2, TXNL4A, KLHL18, XRCC5, MBD2, PPP3CC, TNFRSF17, RPL35, HNRNPH1, UBE2J1, ING2, RRM2, LAIR2, EPRS1, ELAC2, FANCC, PKMYT1, NFATC2IP, SRP19, YWHAE, LBR, NRG2, GNAT1, SYNCRIP, CREG1, CACNA1E, ENO1, RPS7, LSM4, SEC61G, KATNA1, KHDC4, PRPF40A, FNBP4, CHERP, H2AZ2, CEP57, CUL1, TDG, RPIA, PCGF1, PSMB4, IGLL1, DNA2, HNRNPM, RGS6, RABGGTB, RPS6KB2, SSBP2, RPS19, SRP9, SFT2D2, ATP5PO, KHDRBS2, IMMT, RPL24, MCM3, IFNAR1, DARS1, ADAM10, ETFA, PDCD2, PELP1, CSNK2A1, TFAP4, CDC45, REL, P4HA1, CCND3, ACLY, ARPC2, MED21, MAZ, NNT, TBX1, EPB41, MCM7, IFRD2, XCL1, CPSF4, RABEP1, DGUOK, ZNF8, SKP2, ANP32E, IPO5, GTF3A, VRK1, MATR3, ABCE1, POU4F1, WAPL, CENPC, KRT2, RPL27A, ATP5MJ, PMS1, NUP88, TK1, ERP29, RBBP4, NDUFV2, POLR3F, SUMO1, HSPE1, DDX11, FAM216A, PSMC4, ASNS, P2RY11, KCTD20, TTK, RRS1, PEX5, ENSA, COA1, RFX5, PPP2R5E, ADSS2, ATAD2B, TRIM24, BCAT1, PPP2R1B, TMED5, EIF3D, ELOVL5, MIEF1, BARD1, TTF2, DTYMK, PSMD9, NSD2, NOP14, HK2, POLB, NUP205, CHAF1A, RPL4, KLRC4, DNMT1, SLC15A1, STMN1, FGF18, STX2, TRIM14, SP100, RBM34, BLNK, SNX4, PCCB, KIF21B, PLCG1, RAD51C, OXSR1, PSMG1, GYPE, PAICS, MED20, CDK2, SRSF3, EDRF1, ADAM19, EIF3E, ESR2, CNIH1, HMGN3, IARS2, TARBP1, METAP2, MASP2, SEC23IP, KRAS, PNN, EZH2, FLT1, TAF5L, SMARCD2, CTCF, SNRPD1, KXD1, POLR3D, TPR, ZMPSTE24, R3HDM1, ARHGEF1, PCLAF, GNB3, MAP3K9, CXCR4, BTAF1, MAPKAPK5, NUP210, NPM1, SMC4, MCM6, ANXA13, RAD54L, CNBP, GTF2F2, RECK, SIKE1, TCL1A, CIITA, STRN, KHDRBS1, SEC61B, MAPK11, IKBKE, TIPRL, POLE3, PRKCA, ZC3H15, UBE2S, COL6A1, PIBF1, HMGCR, MYCBP, CETN3, RPS6KB1, HDAC3, ZNF337, CNOT9, SNAPC1, SRPK1, YY1, FADS1, DCP2, UBFD1, CCT4, BNIP2, NSA2, EXOSC7, MAN1A2, PPP1R2, GNPAT, SNRPD3, EIF4H, BYSL, TMEM123, KYNU, RSL1D1, RBL1, DNAJB4, HTR3A, SUB1, SNRPG, ATP5F1A, MELK, GNL2, PRRC2C, GMPS, MYB, COX17, ZNF345, ARID1A, YBX1, SUZ12, ELOC, URB2, NUP160, CD1A, MR1, NOS2, PPM1D, ATG12, GALNT2, SERBP1, MPHOSPH6, ZNF202, GJB5, ZNF207, CD79B, MTG1, PCBP4, RASSF1, NOAZFP, PSMA6, TELO2, DHX9, AP3S1, EIF5, SULT4A1, NFYB, TIMELESS, E2F4, RBBP5, RBBP6, IRAG2, PTMA, PAX3, POLR2B, TAF2, RANBP1, GAPDHS, LAMC2, JTB, G3BP1, ITGA2B, BUB1, PLK1, KCNA6, GTF2H1, MSH6, SMAD2, ZC3H4, CDH8, GEMIN4, RAB30, UCK2, TGFB1, FUS, ABCF2, NME2, SLC1A5, UBAP2L, ATXN10, SMARCA5, SRSF2, PSMC2, PHB2, IL4, SRSF1, CUL4A, ARIH2, NXPH2, PTGES3, STK35, ING3, TAF6, CEP43, ABCG2, TBC1D1, LCP1, GLE1, CD180, RPL36AL, ACTR3, IRF4, CCNB2, SLC1A4, EIF2S1, RCOR1, USP34, POLR3C, RXYLT1, PLCB4, BCL7B, HSPA8, MFAP1, SPAG5, UBE2D3, GSTT4, SF3B4, TAOK2, MTOR, SMARCD1, NUP133, RALGAPB, ATIC, JCHAIN, RFC3, TGDS, GIP, MS4A2, RUVBL1, RPL11, HDAC1, CHEK1, EIF3F, MCCC2, RAD51, EWSR1, ACVR1B, ETF1, COPS3, TIMM17A, SLC16A1, TGIF2, ORAI2, SEMA7A, SF3A3, BZW1, FEN1, R3HCC1L, PWP2, GRIP2, EIF4A3, RNF2, PARP1, UQCRC2, SNRPB2, BLMH, CCT7, NACA, PPIA, SOX2, IKZF1, SSB, ZNF22, PPP1R8, VAMP1, TMX1, CDC25C, OPRL1, SLC7A6, PRPF19, SPC25, BAZ1B, SAFB, HSPA9, RPS20, NR2C1, RSAD2, MAPK8, RASA3, ZNHIT3, INSIG1, CAST, SLC6A7, MRPS27, CSNK1G2, ATP5PB, STOML2, DLST, MAP4K1, FCHO1, UBA2, RUNX1, CDK1, DHX15, PWP1, BUD31, GPD2, HCRT, HNRNPL, CTR9, OGG1, CAPZA1, ADK, TOMM40, CAPRIN1, NUFIP1, SEL1L3, PRKDC, CCT8, LMNB1, APEX1, HSP90AA1, EEF1G, GP1BA, NRL, NOLC1, SIT1, THOP1, RPL30, KATNB1, MMS19, GDI2, UBTF, KRT32, TGM5, CORO1A, FAM120A, PIK3CG, GPR3, IL10RB, PSMA4, PSMC3IP, KPNA6, KYAT1, CDC27, CNTRL, STAT5A, SRM, RPS3A, INPP5E, POT1, WDHD1, AIMP1, B4GALNT1, TM9SF4, RFC5, FOXM1, KRT9, ANAPC10, CD2AP, ASH2L, CSTF3, ACTL6A, TEX30, MRE11, CDC16, CASP3, BRAP, TBPL1, PTPN7, NUP214, NFATC3, ATP6V0A2, ABCC1, POLR1C, PFAS, EED, EIF4E2, DDB2, MDN1, WDR43, RACK1, PHOX2B, CBX5, ATP5PF, NOP16, NCBP2, TTI1, FUBP1, KYAT3, DIAPH1, MAP1LC3B, VAV1, TUBGCP3, PSMD7, CBFA2T3, UBE2K, TAF12, CHRND, ALG8, ASTN2, HEXA, NEK2, MDM4, RPL9, RELB, GSPT1, PCDHA12, COL21A1, RCC1, APOBEC1, RNGTT, NR1I2, AGPS, PDAP1, RRM1, RPS25, ORC2, CUL9, IPO7, ACADM, TUBA1B, BAZ1A, ACTB, PTBP3, PCBP1, NCKAP1L, RWDD3, RBM42, ANP32B, BRAF, BCL2L11, PPP1CC, NPAS1, AK2, SLC6A6, DAP3, MMP20, PDK1, POLA2, API5, GALNT1, DPT, ASF1A, ZBED4, BET1, TOP1, HS2ST1, ZBTB35, ZWINT, CASP2, BRCA2, RIF1, ARNT, PHF20, ELF1, SART3, RPS21, RPL18A, ARHGAP11A, SUMO2, PPM1A, OAS2, GTF2A2, CIAPIN1, PMPCA, TXN, ZPR1, LSM3, RPL14, TFAM, IGSF9B, ACTR2, EXOSC8, TOE1, KIF14, H2AZ1, IFI16, CPT1A, EIF3K, EFNA3, ALX3, LRRC42, UCP2, AZIN1, CHEK2, CCL23, RB1, NAT1, ERI2, SWAP70, ORC1, HTR2A, FAM76A, TFDP1, KPNB1, PARP2, HNRNPF, ACYP1, CRHR1, ZNF250, METTL13, ATP6V1H, SRRT, RASSF8, SNAPC5, IDH3B, RPS24, ITPKC, ARCN1, HMMR, PHTF2, NMT1, MAK16, ZNF43, PTP4A2, HDGF, BMS1, CKAP5, DR1, CEP135, SMC2, TTC39A, ATR, MCM2, PUM3, RBCK1, TMEM131L, POLR2G, MED6, TNFAIP8, CDC25A, PPEF2, GFI1, BCL7A, FABP5, COX7A2L, AHCY, CENPF, MAT2A, CLNS1A, SMNDC1, U2AF1, MTIF2, P2RX3, ERCC3, COX5A, NUCLEOLIN, WARS1, UTP20, HNRNPUL1, WDR77, ATF2, PITPNB, SNRPA1, MTERF1, PLK4, HNRNPAB, MFAP3, UFD1, DDX51, CSNK2A2, PAK2, MAPRE1, GLRA3, CD27, PTPN2, BRCA1, IMPA1, SYK, RAD1, DCK, CCNB1, PRMT3, KPNA2, PRMT1, SLC36A1, RPP40, DLD, UBE2N, PCYT1A, CDV3, IDO1, CNOT8, ANKRD26, CDC20, PPP6R1, CDC7, XPNPEP1, YIPF4, E2F5, ELAVL1, LARP4, ADAM22, AP1G2, GGH, MYO1A, MAX, ICE1, LSM14A, TPP2, F2RL3, AIMP2, SREK1IP1, GEMIN2, MYL1, IDI1, POLE2, TAF9, MVK, CYP1A1, HSF2, PLCG2, ARHGDIB, MACROH2A1, COL10A1, HNRNPR, STIL, RBBP8, RPS23, CLP1, BUB1B, PRPF4, TOMM34, CTSO, CRLF3, FAS, NAE1, KCNA1, NDC80, RPL27, ADSL, PFKFB2, FOXK2, TLK2, NGDN, ACVR2B, EBNA1BP2, CDC14A, TCF20, POLR2D, TARDBP, GRB2, ORC3, ESPL1, LSM6, MTX2, MKI67, TATDN2, MRPL58, RAC2, SMC3, COPB1, CCT3, PAFAH1B3, EIF5B, EEF1B2, MRPL19, PCNA, SSRP1, HDAC2, AP1G1, OR2F1, PLAGL2, ITGA4, SRRM1, NBN, GSR, KIF2A, GTF2E2, TSFM, MYC, FH, MTHFD2, KRT20, RTCA, SEMA3D, RPL31, TOP3B, RPS5, PSMA5, COX11, SLC14A2, NHP2, GART, C1QBP, UNG, NCBP1, BUB3, DDX10, PRIM1, NOP2, CDC23, RRP9, IL12RB1, CUL2, AHSA1, RECQL4, ERCC6, CLPX, RNF6, SRSF11, TRAF4, UVRAG, USP10, LAMTOR5, CEP162, INTS10, ALKBH1, PAFAH1B2, HSPH1, MEN1, AKIRIN2, PRP4K, PLIN3, AFG3L2, PIGF, WRN, LY86, ITPK1, EDEM1, PIK3CB, HMGB1, CCNH, RAB28, CD47, PSMB2, RAP1B, DGKE, LSM5, IFT20, THAP12, RPL6, SLC25A46, PDS5B, SNRPF, UTP3, RPL21, POLE, ILF2, MTR, PSMB1, PPIL2, SNRPE, FANCL, ZNF37A, MNAT1, ERAL1, CENPA, ME2, EXOG, RRP1B, PSMA3, MTDH, IMP4, MBNL1, TAF5, SREK1, RNASEH2B, RFTN1, UBE3C, SIGLEC7, TTYH2, CDK4, HMGB2, JRK, NCK1, ZC3HAV1, RAB3GAP2, SLC19A1, RPL15, HLTF, CCL3, DUT, BAG1, MYCL, ATM, SHMT2, SIM1, XPC, CNOT1, CENPE, RPL12, CDK5R2, MC2R, PNO1, BNIP1, GRM1, DBI, RNFT2, RALY, ZNF24, WASHC5, GINS1, SH2B2, MAD2L1, IFT25, XRCC6, HMGXB4, SNRNP40, ARC, IFNA2, PDE12, RNPS1, RFC1, ADAM20, MTREX, LYPLA1, LARP4B, LSM1, LIG3, IMPDH2, ZNF318, PDE1C, SLC20A1, ZNF134, PROP1, NSMAF, GPR15, CCNG1, CD22, PARG, EYA4, HINT1, CCNF, PPIL6, TAF4B, EIF4B, PLEK, ST3GAL2, TBC1D31, MRPL3

Column: pgen.1006122.s006.xlsx-Pathway_18-Gene
Genes (219): TMBIM6, HPD, NRG1, SORL1, SERPINA3, ANXA6, VSIG2, CP, BDH1, GHR, APOC4, CYP2J2, POLD4, PDK4, SMARCA2, CAT, CTSO, SERPING1, IFIT1, GGH, SHB, PAPSS2, CXCL2, ABCB4, MSMO1, EGFR, GSTA2, SRD5A1, KCNJ8, COL18A1, PPP2R1B, SLC35D1, ALAS1, CFH, HMOX2, SLCO2A1, SHMT1, ACO1, ALDH1A1, ATOX1, ABCC6, ACOX2, MMUT, BTD, GPT, RHOB, EPAS1, CPS1, BHMT, EDNRB, BLOC1S1, GSTO1, TJP2, CBR1, ADA2, ACAA2, KMO, C8B, CYFIP2, IL6R, GCHFR, LONP1, CPB2, SDHB, CYB5A, RIDA, SLC6A1, DNASE1L3, FGB, ALDH2, GPX3, SOAT1, COX5B, PKLR, DECR1, APCS, HADH, ECI1, TCEA2, IVD, IGF1, SLC7A2, CES1, ALDH4A1, F2, MGST2, C1S, CSTB, PTS, TST, PON3, SREBF1, MYO1E, CRYM, EHHADH, PLA2G2A, APOA1, BLVRB, CNGA1, MTHFD1, ECHS1, GSTZ1, BAAT, SPAM1, MT2A, ADK, SLC23A2, ACY1, PROS1, RBP5, ACOX1, AGL, AMT, FGG, IMPA1, ALDH1B1, ARG1, BPHL, ADH6, TGFBR3, TMOD1, ASS1, EPHX1, SPARCL1, UQCRB, ALPL, QDPR, PLCG2, SERPINC1, KLKB1, C4BPA, SLC2A2, PCCA, ALDH6A1, GLYAT, SDC1, AKR1C1, TOB1, CD14, SELENOP, LPIN1, EMP2, ACADM, PCCB, FLT4, PCK2, APOH, SLC10A1, CYP3A7, ALDH7A1, ARHGEF12, TDO2, INSR, C1R, ARSA, AGXT, GPX2, ALDH3A2, GCH1, ACSL1, ATP5PF, SLC23A1, LPIN2, FANCA, ALDOB, CYP2C9, SDS, IDH3A, ETS2, LCAT, NNMT, CRABP1, ASL, FKBP2, ZNF160, DPAGT1, DAO, GOT2, ITPR2, DRG2, NDUFV2, AZGP1, SELENBP1, ITIH3, CRYAA, ADH4, FOXO1, RNASE4, PLG, SOD2, CTH, AQP7, SERPINA6, CPA3, HSD17B4, FMO4, NFKBIA, F5, PTGR1, SBDS, PIK3R1, FH, F11, PGM1, PAH, SOD1, IL32, HGD, ACADSB, RARRES2, ITIH1, TINAGL1, AMFR, ITIH4, SLC6A12, SULT2A1, MME, CA2, CYP27A1

Column: pgen.1006122.s006.xlsx-Pathway_19-Gene
Genes (1490): BRD4, UBE3A, DDX6, FARS2, C15orf40, PTPN21, MTHFD2, SERPINB1, PIMREG, COL5A2, GNPNAT1, SRSF7, POU2F1, MRPS5, INVS, KAT7, MYOF, MUTYH, SEC16B, H1-0, SLC19A1, TPK1, NUP160, ATF4, PFKP, PSTK, SLC12A6, TCF12, TRPM7, SUZ12, NUDCD1, HIKESHI, SLC39A3, GALK1, PTPN11, GHR, KLHL5, PNN, PABIR1, NUP58, PFKM, MRPL3, ZBTB7B, KANSL1, JTB, AATF, KLF3, DNAJC14, CUL2, KRTCAP2, ISOC1, HNRNPL, MYG1, KDM4B, GJC1, FKBP11, EMG1, FYN, STRADA, WDR75, UFC1, PIGU, TOMM5, ARFGEF1, PLEKHF1, USP34, UBE2S, SAE1, ANGPTL6, IGFBP2, ERBIN, CNOT7, TM9SF3, MAP3K5, PPP2R3C, GTF2IRD1, TRIO, RRP15, AKAP12, ELP2, PDE6D, TMEM126A, DCAF5, WDFY3, UTRN, GDPD1, GALNT7, THOP1, HDHD3, NEDD4L, CBX5, VANGL2, LYRM2, STOML2, DOCK1, ATG5, RIPK1, GNG12, CRYZL1, ALG3, KANSL2, ZBTB45, NDST1, PITPNB, TRIB3, FJX1, CPT1B, LIMA1, PTCH1, RPL3, COQ3, ZNF445, CNOT2, SCAF8, ERG28, SNRPA, CDC73, DTYMK, GRTP1, SESN3, ROR1, NDUFB4, DCPS, KMT2C, BORCS7, PIGO, VPS72, RPP14, SQLE, PDAP1, ERCC6L2, ATG10, SPRY1, WDR33, IQGAP3, TCF25, SKA1, BORCS5, R3HDM1, PTBP2, MAPK8, PAFAH1B2, TBC1D17, CBX1, SNAPIN, DUSP22, TRMT1L, TEFM, ZNF280D, TCP1, AMZ1, DPH6, KRI1, ERGIC1, LBR, HSPB8, PGLS, NR1D2, SPCS3, VTI1B, KICS2, ATP6V0A2, RPP40, TRUB2, SNX14, ACIN1, LARGE1, SINHCAF, TNRC6B, KMT2E, MYORG, HMGXB4, EFNA4, DYM, EXOSC7, PTBP3, FOXK2, LAMTOR4, LRRC58, NEIL3, BCLAF1, ZNF18, IPO8, ELAC2, CARD19, VAMP3, CES1, NRF1, AQP5, SRGAP3, PPAT, UBE2W, PCBD2, MRPL50, PARN, POLD3, NT5C3B, NRP2, SLK, CDC27, WEE1, STX4, DUSP11, HERC4, RECK, INSIG2, DHCR7, CDC7, SARNP, EXOSC2, DRAM2, CHST10, CASC3, EPN2, PPIH, GOT1, METTL27, MTMR2, BCS1L, NDUFS8, DHX9, FBF1, U2AF1L4, SULT2B1, CGNL1, ATP5MC1, PTPRA, MTF2, AP5M1, DNAJC24, IBTK, RAI14, OSGEP, SCAF11, MAN1A2, ST3GAL5, COQ8A, MRPL15, CDCA7, AMBRA1, SDC3, SMARCAD1, TRAF6, EWSR1, NDN, TMEM135, SPHK1, KLC1, HNRNPK, IL6ST, COL1A2, AARSD1, THRSP, MPHOSPH10, ADAT2, HSPA8, BRCA2, SRSF2, ZNF277, FBXL8, GPHN, HMGB1, FRMD4B, DENND1A, GRHL2, DRG1, DPY30, TMEM144, ST7L, PPP4R3B, ARGLU1, PTS, KLHL20, CLYBL, COL12A1, FBXO6, XRCC5, DLK2, SLC23A2, ZMYM6, ATP5F1C, DOCK9, DCAF1, STAG1, BNIP1, MTBP, RAB27B, PLCE1, KIAA0319L, RACGAP1, SERTAD3, OXSM, INTS6, SEMA6D, ARRB2, NEK7, SLC7A2, MBTPS1, ZDHHC5, ERCC4, ELOVL5, RBBP9, TIMM10, TFRC, RAD51C, PLSCR1, CTNNBIP1, WASL, IL15RA, UBE2D3, UTP25, BIRC6, KRAS, SLC35A3, USP21, ASAP1, SCAMP4, DNM1L, RBFOX2, DCTN4, HEXD, GNA12, SPEN, ZDHHC6, FRRS1, PTRHD1, GSR, RAB28, CSTF3, MTMR3, SGTB, NFYC, AP2B1, CCL5, DHPS, CBX6, FARSB, ME2, USP4, OSBPL9, DAGLB, TNRC6A, EGLN1, UBE4B, B9D2, LACTB2, MARCKS, PTPN12, HDAC7, POLE2, PLA2G15, CNOT6L, MAGI3, YWHAZ, CERT1, GABRB2, CHD1L, NDUFS7, NAA15, ATP5MC2, MAPK3, RAD51B, BTC, HECTD1, TDP1, BBS9, EXT1, POLR1D, ETS1, KANK2, SUOX, TRIB2, POFUT1, DNAJC13, RUFY3, COMMD2, THAP12, HMGB2, E2F8, ELK4, QRICH1, ATP1A2, MRTFA, TIMM44, TXNRD3, CTBS, AGK, BNIP3L, YWHAH, MMACHC, ILKAP, BRAF, PER2, TGFB2, CTTN, GLG1, NFYA, EFHD1, EZH1, PFKL, PAPOLA, ZNF706, REV3L, PPP1R3C, FAR1, ITGA5, POLR3A, SKP2, LOXL4, DTL, PDSS1, CREBBP, SNAI2, MTDH, NOLC1, COG1, SPATS2, KPNA1, MCRS1, MDN1, ENSA, AKAP8, POLR1B, CLMB, NUSAP1, UBR5, CAPRIN1, TLE2, KDELR1, CEP57L1, DUSP12, TSPAN2, ICOSLG, BCDIN3D, TBL1XR1, NTNG1, NOP10, MRPL19, SSPN, GSK3B, KLF13, POLR3G, MRPS28, PCGF2, CHD4, NFATC1, LAMC1, KAT2A, DBF4, RASSF1, PPP3CC, PLPP3, ZNF212, MSRB2, ALDOA, C2orf76, PLEKHG5, NEDD4, NDFIP1, TPD52L2, TCTN3, CSNK1D, MYB, NDUFAF4, CALM3, MYO1B, FRMD6, SMARCA2, DMP1, RPS19, OLFML2B, EPC1, BCL7B, CLPP, CNEP1R1, CACNA1A, STAM2, TENM4, NF2, CA9, SEC14L1, TACC2, POLE, NSFL1C, BET1, SPART, SENP6, PHLDB2, SBF2, PLIN3, ACBD6, SLC25A13, NISCH, COMMD1, EXOC4, NUF2, PDK1, ATP13A3, LIMS1, PALM2AKAP2, ZBTB46, CAV1, BCR, PRUNE1, IFT46, CPNE1, DLG1, FSTL1, PRELP, EEA1, SRSF1, CYB5R1, NAGA, TAOK1, FKTN, MRPL58, RNF214, TBCE, DSG2, GALNT4, NASP, SRSF3, LMNB1, PEX14, POLI, ZNF644, SMYD5, NUDT16L1, TENT2, CHML, USP22, SNX15, FOXP1, TRIP4, CASD1, PCK2, BOC, PHF3, BYSL, DPAGT1, PPIL4, YTHDF3, SHKBP1, GAB1, OLA1, C1QBP, NFIX, ATXN7L3, ZEB2, PYGB, ARID4B, CYP2C18, RBM39, RAB4A, PRKD3, LOX, HDAC3, LSS, PAICS, PRKACB, TOP2A, ETF1, MYNN, TRIP13, ETAA1, MRPL12, MAPKAP1, RPL30, CNN3, PIGP, ATAD1, LRP6, FARP1, PUM1, MORF4L1, SNX9, BICD1, TPM3, SLC44A3, TMEM186, PIK3C3, PBRM1, ALDH1B1, RBM18, FANCL, KCTD1, BBS2, XBP1, HOMER2, EDEM3, RYK, MAP4K5, DGCR2, STAT5A, MYL6B, SRGAP2, AGFG2, MEF2A, CETN3, GNG5, IL17RC, LCLAT1, SOCS2, FECH, BTBD3, CNOT4, CADM1, ZNF142, PER3, UCK2, IGF1, MINPP1, ELP3, MGST3, STARD4, DAP, GPATCH8, RUNX1, ZNF638, ANKRD13B, TXNIP, TBC1D19, TLR6, USP36, HNRNPR, ZNF318, PIPOX, SEPSECS, HMBOX1, POLR2I, CRADD, PAFAH1B3, BRWD1, MKKS, ATF2, RAD23A, TIFA, CTDSP1, KLHL27, SF3B3, RRP1B, PHF12, ARL6IP5, CDKN1B, COX17, COX16, PDK2, CCSAP, ADAM10, ADISSP, MED25, CNOT1, FMO1, ABCC1, PCBP4, FGFR1, XPO4, ITSN2, AAK1, HADH, MDP1, WDR77, TGFBR3, MKI67, RPL22, ANLN, CUL3, RAB4B, METTL1, SH3RF1, NUDT2, COA5, MND1, ASB7, RAD23B, ZNF790, RALGAPA1, RFC1, GART, RNGTT, LIG3, FBXW2, SIL1, BCKDHB, PRMT7, ZNF292, ALKBH4, ACTB, APBB2, TWF1, SLC44A2, PRNP, CAPZA1, NCAPD2, TSPAN5, REPS1, CAVIN3, RPA3, DGCR8, CNTF, METTL22, HP1BP3, NCAPH, SIN3A, CYB5B, CCDC88A, TUBGCP4, TRIM2, KAT2B, ZC3H7A, KPNB1, STX17, OSR1, NCOR1, MTSS1, BBX, CASP2, ORMDL1, TTC8, GEMIN6, DHRS4, SFXN1, MARCKSL1, BCL9, MPC1, PCDHB11, EIF5B, GOLIM4, PANK3, RASSF8, NCAPG2, DHX36, DYRK1A, IP6K1, DUSP19, GPR137B, THRAP3, C5orf34, RABGGTB, ARHGAP5, MAPT, BICC1, PHF13, CLCF1, KLF7, ELMO1, NUDT21, TRAK1, CLASP2, MRPL32, RABGGTA, CD200, SLC25A24, CTDSP2, ANGPT1, POLB, PAK1, PIAS2, KHDRBS1, SP3, C11orf52, DDX17, LMBRD1, NT5C, NIPBL, ERLIN1, OSMR, KMT5B, ZNF736, IPO11, USP1, BMPR1A, BCL2, WWOX, CHD7, DCP1A, PIK3R1, PTPRS, CILK1, LYST, ABCE1, ZC3HAV1, TIMP3, NICN1, RAB2A, PURA, BNIP3, CCNH, DYNLT1, FUT8, KIF2A, LPCAT1, ILF3, SNX5, MVK, PBK, EHD2, TIA1, FANCC, GOLPH3, KITLG, SOX6, S100B, ROCK1, CCDC127, PAGR1, DENND11, BOLA1, DNA2, RNASEH1, POLD1, CLIP2, RNF145, TIMM9, ECI1, HSPA9, ODR4, TYMS, KLHL36, MYC, NECTIN2, RDX, HSD3B7, LUC7L2, FDPS, PHYKPL, SPTAN1, UBR1, CRYBG3, ZNF771, SLC20A2, WAC, SREBF2, ANAPC4, MRPL40, DNAJB12, RASL12, BCCIP, SMC6, ZNF148, NBEA, LGALS7, SPOP, NSMCE1, LMF1, HNRNPDL, ARF6, CHEK1, TNS2, BLTP1, BAG5, NR2C2, PUM3, PPARGC1B, SMAD4, ELK3, CBL, IQCC, EPB41L4A, C11orf58, PARD3, LMNB2, RCAN3, NRIP1, PRKDC, DLX5, STC1, CELA1, UBE2G1, NAGK, DCPH1, C1orf159, PHB1, ZNF329, SMC5, CACHD1, RITA1, RANBP1, PCNX3, MYO10, FRYL, CAMK2D, PTMS, PRPF39, ANKRD17, ORC3, SLAIN2, EEF2K, LGALSL, PCID2, OSBPL6, SPIN1, SCD, VAV3, RRM1, TMEM167A, XPA, GATD3, RAD18, CD2AP, RIF1, CFAP141, CDC42BPA, SREK1, MNAT1, SLC4A4, ACVR1, ATE1, RGS19, DDI2, ZNF395, TADA3, FASTK, PPP1CC, DDX19B, UBE2E3, TTC5, LRRC8C, PDS5A, PMF1, NSMCE4A, CCNI, LTA4H, PDE8A, FOXF1, ST3GAL1, GTPBP2, ZNF565, EIF4B, C19orf53, HIBCH, EEF1AKMT1, GATAD2B, EFHD2, DUSP16, CIP2A, MRPL42, LYPLAL1, MAGOHB, TRAF2, SLC39A11, IFT122, UBE2K, PABPN1, MLLT10, AKR1E2, NOP58, ATP2A2, URI1, NRAS, PSMG1, FERMT2, NPM1, RAB3D, ZNF207, MTFMT, RUSC2, EPB41L2, AHDC1, VANGL1, ADCK1, IRF3, CEMIP2, PMPCB, CHCHD3, PTRH2, ERC1, RMND1, ANXA6, TUBB2B, SRPRB, MS4A8, ATXN2, HEATR1, CTNNB1, EXOSC10, MGA, LZTS2, MYOC, BRI3, RETREG1, ATP10A, HNRNPD, NSUN4, ACHE, MBD2, APEX1, MUC4, FEZ2, SH3BP5, ZNF521, SUCLG2, ZCCHC14, CZIB, EARS2, TCOF1, TCERG1, RCE1, LANCL2, EMP1, ASNSD1, CEP152, NMT1, CHD1, UBAP2L, POT1, DDX10, LDLR, SAAL1, NF1, TTI2, LYSMD3, IARS1, FUBP1, TPBG, OXA1L, CCDC43, MYBBP1A, C1QTNF12, SYNCRIP, CSNK2A1, ARIH1, ARPC1B, TP53I13, RRBP1, ALG14, PHIP, KLF6, HAUS1, PUS3, SVIL, DIAPH3, ZSCAN22, STEAP4, VPS54, SLFN12L, GALNT2, ARHGEF12, MDFI, HIPK2, RBM14, ALG12, TSEN15, DOCK5, TRIM16, PCF11, KLHL24, RNF130, C1D, ZBTB20, NFATC3, CNTROB, MAP4K3, BRD8, NDUFAF7, MAP2, ABHD17C, TRDMT1, COL3A1, XPO7, CYP51A1, PARP2, PLD2, TMEM209, CSDE1, PTCD2, DEPTOR, CAMK2G, WASHC4, PRELID1, SLC60A2, RABIF, ZNF768, PDZRN3, JDP2, PAXIP1, SSBP1, NXT1, FAAH, WDR4, TTC14, HACE1, NEK3, SLC6A2, ENC1, TSC22D4, PPP2R1B, DNPH1, ACVR1B, VCAM1, EEF1E1, DHCR24, ST13, DARS1, FANCM, IL1R1, PCCA, LRCH4, CDK5RAP1, ZFP82, PLEKHA5, GNB1, SOD2, PBX1, NUTF2, HELLS, CFAP97, IVNS1ABP, PRMT2, COIL, GHDC, MIOS, HSPE1, CYP1B1, MDFIC, MYO1E, USP47, TIMELESS, PRPSAP1, PCMTD1, CCDC50, SLC29A2, ZNF398, ATF6, BACE1, MYADM, XRCC4, LRBA, ZFHX3, CAT, COP1, ADK, EIF4E2, YBX3, THSD1, TMEM79, CDK4, PUM2, TFB1M, SNRNP40, STK3, TARS1, GTF2I, FBXO21, ASH1L, SASH1, EPHB4, MAPRE2, IFRD2, RBM5, SEH1L, GNAO1, NKD2, SMARCB1, MLLT3, CLK4, NR1I3, CMBL, KIF5B, SPRED2, DYSF, EID1, VCF1, KEAP1, MSH3, DIP2B, ACACB, SLC9B1, ANKH, ANP32B, HBP1, KCNK1, TEN1, CENATAC, MRPL17, MTCH2, COASY, ARHGEF10L, WDR82, CEP15, PLD1, BEAN1, PASK, MCCC2, PHF20, MRRF, DHODH, CD276, ZSCAN21, SC5D, ADAMTS5, PLK4, PTPRK, ELF5, ATP11A, STAT5B, TMEM176A, FOXC1, ZFP91, CARM1, SFR1, TMEM39A, FXN, PDE7A, MEPCE, TRIM44, GEMIN2, IARS2, RIMOC1, EIF2S2, DHDDS, HSPBP1, TOMM40, TAFA5, MCM2, SEC24D, KIF1B, FANCA, SIRAL2, LIMK1, ITCH, INPP5K, PCM1, TOM1L1, CD44, DLGAP5, ZNF235, TLCD1, PEX7, ARHGAP21, PDGFRA, SRSF6, KPNA3, AP1G1, ACAA2, MMAB, SRGAP1, GYS1, CTCF, FAIM, CHAC2, FASTKD2, BPNT1, RPAP2, FOSL2, YES1, SUPT20H, BIN1, GABPA, MTMR4, VSX2, SOCS6, MYO9A, TMEM216, TAF8, LIMCH1, LMBR1, TTYH2, CREB1, ZFP90, PIGC, FBXW11, ATP6V0A1, TMEM179B, CNTN1, FASTKD4, RNF141, EXOSC5, SWAP70, NET1, ROCK2, MSMO1, ZNF467, CAB39L, LETMD1, PRIM2, ERI2, TARS2, INTS7, FZD2, NUP133, IMMT, DMAC2, NELFA, HSD11B1, UBE2J1, ITPR1, TTC3, GLI2, RTTN, ARHGAP31, TMEM268, SPTBN1, GORASP2, SRPK2, VRK3, PPP4R3A, IGFBP5, TF, EXOSC1, ACTR8, TFAP4, EGLN2, ALDH18A1, PHF21A, ABCD3, RUSF1, MRGPRF, CNOT6, RBM25, AGAP1, FER, QKI, HMGCS1, ZNF22, RAD54L, PRXL2C, SON, IGF1R, NOP56, VPS35L, FRS3, CCDC9, CLOCK, KIAA1217, PSMG4, RBL1, PARD6A, MAP6, RNF138, ELOVL6, UBR2, GPAM, KMT2A, NUP107, DST, TOE1, ID3, KNSTRN, DLAT, XPR1, DRC8, TRIB1, TCF4, SLC44A1, RAB18, RNF111, PKP4, ZNF704, PLPP2, HNRNPU, RSRC1, STAMBPL1, CCDC102A, CRK, RABGAP1L, SENP1, GPT2, RAB14, EPHA4, CAP1, TK1, HLF, SESN1, FOXN2, HIVEP2, CXADR, BCKDK, OGG1, FADS2, ASPH, SOX12, PDGFRB, SLC30A6, KIF3C, ADAM17, NSMCE2, BCL2L2, TPR, EFNA5, ELP4, ITGB3BP, SKI, YAE1, NUDT4, MRM1, RHOU, ZBTB14, TTC28, RHOBTB2, CTDSPL, SPEG, TUBA1A, AMZ2, COPS7A, KRCC1, FOXJ3, PANK1, PARP16, OXNAD1, STEAP3, CDK5RAP2, TRMT112, MAP3K4, RNF13, PAPSS1, UBA3, EFR3A, CXXC1, NUMB, KRABD3, STAT6, MRPS16, CBX8, TMEM80, POLR1A, NCK2, POLR3F, RHBDD1, EBPL, FOXM1, XPO1, FAM3C, PRPF38B, TRIP11, DTX3, TMEM60, TMEM168, UBXN6, CAV2, SMARCE1, NT5E, TMEM121, TOM1, SPAG7, ZNF282, PCMTD2, NREP, GMFB, EMP2, WNT5A, RAP1GDS1, PPP3CA, ADD3, RGS11, ERI3, STX12, FOXF2, ATM, RUNX2, RPL22L1, NUBP1, ANAPC1, TMPO, CHEK2, CRELD1, RRP8, LTBP1, COX20, HIP1, BCL3, APBB1, DDR2, CDK2, RDH14, TMEM109, SCARA5, STX8, UBA2, TAF1D, CEP20, ZDHHC3, NFKB1, MCMBP, ATL3, HSPA4, HIF1A, AHCTF1, CLSTN1, CDC6, BRAT1, CKAP5, NR3C1, YEATS4, FIGNL1, PRPF31, PTPRF, SLF2, DCLK1, SLC4A3
